Paper: PMC8277380
Source: Rummagene, which extracts columns of genes from supplementary tables. Genes are given as human symbols even where the study used another organism, and not in the table's order.

Column: fonc-11-659254.nxml--Gene_symbol
Caption: differentially regulated in the shNC group compared to the shRNA-MGRN1 group are shown in **Table 3**  Genes differentially expressed between shRNA-MGRN1 group and shNC groupFOSBEGR1NGFRADMKRT5HK2CES1P2DEPP1STC1EDIL3
Genes (9): ADM, DEPP1, EDIL3, EGR1, FOSB, HK2, KRT5, NGFR, STC1
